Source: Rummagene, which extracts columns of genes from supplementary tables. Genes are given as human symbols even where the study used another organism, and not in the table's order.

Genes (5): SUPT20H, C3, C4A, C5, C2
Column: 40747_2022_721_MOESM1_ESM.docx-0-Attribute_Experts
Caption: Supplementary file1 (DOCX 69 kb)

Genes (5): C9, C7, C6, PLAC8, C12orf57
Column: 40747_2022_721_MOESM1_ESM.docx-0-Attribute_Expert
Caption: Supplementary file1 (DOCX 69 kb)

Genes (10): C12orf57, SUPT20H, C3, C6, C7, C9, PLAC8, C4A, C2, C5
Column: 40747_2022_721_MOESM1_ESM.docx-1-Attributes_in_priority_order; 40747_2022_721_MOESM1_ESM.docx-2-Unnamed_0
Caption: Supplementary file1 (DOCX 69 kb)

Paper: PMC9051802
